Gene lists read by software from the paper's tables and supplementary files (Rummagene). Names were converted to human gene symbols, whatever the organism studied; row order is not kept.

Genes (47): ABCA12 ACO2 ADH7 ANO7 ATG2B CNTFR COL19A1 COL4A3 CPM DDR1 DPYD EHMT2 EME2 FAM13A FASN IER5 IL27RA KCNJ3 LPIN3 MARK4 MCTP1 MICALL1 MKI67 MYCT1 NUP54 OXTR PHKA2 POP1 RAP1GAP2 RGS13 RNF213 RREB1 RRP7A SLC25A27 SLC7A13 SPEG SPHK2 SSH3 STARD9 SYNJ2 TACC1 TBL1X TMEM131 TRABD2B TTN VPS35 ZSWIM8
Column: v1.xml-Table_2-Gene_symbol; 41380_2026_3665_MOESM4_ESM.xlsx-Table_2-Gene_symbol

Genes (547): A2ML1 AAGAB AASDHPPT ACBD6 ACOT11 ACSM4 ACVR1C ADAMTS14 ADAMTS17 ADARB2 ADCK1 ADGRA3 ADGRD1 ADH7 ADK ADTRP AGA AGBL1 AHNAK2 AMFR AMPH ANAPC10 ANO7 ANOS1 ANTXRL APOLD1 ARF4 ARHGAP24 ARHGAP32 ARHGEF10L ARID3A ARK2C ARL6IP5 ARPC2 ARRDC4 ASAP1 ASPH ASTN2 ATG4C ATP11C ATP9B ATRNL1 ATXN7L1 AUTS2 B3GNT2 BCAS3 BFAR BICC1 BICD1 BMP3 BNC2 BRINP3 BRSK2 BTBD9 BTLA C10orf90 C11orf24 C1orf167 CAMK1D CASP4 CBFA2T2 CC2D2A CCDC178 CCDC187 CCDC192 CCDC50 CCDC85A CD99L2 CDC14B CDH8 CDK14 CDK17 CDKAL1 CELA3A CENPN CENPW CEP112 CEP57L1 CFAP77 CFTR CHM CHUK CILK1 CKMT2 CLOCK CLPB CMTM8 CNTNAP2 COCH COG6 COL18A1 COL19A1 COL23A1 COL24A1 COL25A1 COL9A1 COLEC12 CORIN CPEB1 CPLX4 CPM CPNE4 CROCC2 CSMD1 CSMD2 CST9L CTNNA2 CTNNA3 CTNND2 CXADR CYFIP1 CYP2A6 CYP2C9 DAP3 DCLK1 DDIT4L DDR1 DDX10 DDX46 DDX50 DENND2B DGLUCY DHRS7B DHX9 DIAPH2 DLC1 DLG5 DLGAP2 DMBT1 DMD DMXL1 DNAH5 DNAH9 DPH6 DPP10 DTWD2 DYM DYNC2H1 E2F4 EDA EME2 ENTPD1 ENTPD2 EPB41L2 ERC2 ERGIC1 ERGIC2 ETFA ETV3 EVA1A EVPLL EXOC4 EXOC6B EYA4 EYS F5 FABP1 FAM163B FAM174A FAM181B FAM241A FANCC FBXL17 FBXW4 FCGRT FGF14 FHIP1A FHIT FILIP1L FMN2 FOCAD GABRB2 GABRP GALNT17 GALNT18 GALNT9 GAS7 GATA6 GDPD1 GFOD1 GIMAP8 GNRHR GOLT1A GPATCH8 GREB1L GRIA4 GRIK1 GRIK2 GRIN2A GRK3 GRM1 GSR GTSE1 GYPB HABP4 HAUS2 HCN1 HDAC11 HDAC4 HDAC8 HDAC9 HEATR5B HECA HHATL HIVEP3 HS6ST3 HSPG2 HTD2 IDI2 IGF2BP3 IK IL16 IL2RB IL37 IMMP1L INTS6 INVS IQGAP1 IRF2BP1 IRX4 ITGA9 ITIH5 ITK ITPK1 ITPR1 JAG2 JAK1 KALRN KCNH5 KCNIP4 KCNJ3 KCNK15 KCNMA1 KCTD16 KHDRBS2 KHDRBS3 KIAA0930 KIAA1217 KIAA1328 KIF21A KIFAP3 KIFBP KIRREL3 KLC1 KLF3 KLHDC4 KLHL3 KSR2 LCK LDHC LETM1 LIN28B LINGO2 LIPI LOC112694756 LONRF1 LPIN3 LPP LRIG1 LRP6 LRRC49 LRRC7 LRRTM4 LYZL2 MAGI1 MAGI2 MAGI3 MAL MAP3K13 MAP4K4 MAPRE2 MARCHF7 MAST4 MCHR1 MCHR2 MCPH1 MGAT4D MGAT5 MICALL1 MID1 MINDY4 MISP MKI67 MLKL MMP15 MORN1 MPP3 MPRIP MS4A6E MSLN MT1X MTRES1 MTUS1 MTUS2 MYO18B MYO1H MYO3A MYO3B NAALADL2 NBAS NCSTN NEIL3 NEO1 NIBAN2 NKAIN2 NLGN1 NOS1AP NPFFR2 NPRL3 NR3C1 NRG1 NRG3 NRROS NSD3 NSF NUP98 NWD2 OBI1 ODAD2 OGDH OPCML OR4E2 OR52A5 OR9Q1 OVOL2 P2RX4 P3H2 PAK3 PALM3 PAPLN PAPOLA PAPPA2 PARP1 PCDH11X PCM1 PCYT1B PDE4D PDE8B PDS5B PGPEP1 PHF14 PHF21A PHF6 PI4KB PIEZO2 PIK3CD PIK3R6 PINX1 PIP5K1A PITPNB PKD2 PLA2G4A PLCE1 PLCXD3 PLD1 PLD5 PLEKHG3 PLXDC2 PODXL2 POMGNT2 POU2F1 PPEF2 PPFIA2 PPFIBP2 PPM1L PPP6R3 PRAME PRDM16 PRICKLE2 PRKAR1B PRKCH PRKG1 PRKG2 PRORP PRR5L PRRG2 PRRT1 PRSS27 PRSS3 PRSS55 PSMD12 PTCH1 PTGER3 PTK7 PTPRD PTPRJ PTPRR PTPRT PWWP2B PXDNL RADX RANBP3L RAP1GAP2 RAPGEF5 RARB RASGRP3 RBFOX1 RBM38 RBMS3 RCAN3 RFLNA RGL3 RGS13 RGS20 RGS7 RGS8 RHBDD1 RHBDF2 RNF145 RNF213 RNF41 ROBO2 RXFP1 RYR3 S100A8 SAMTOR SASH1 SAXO1 SCN11A SELENOI SEMA5A SEPTIN4 SEPTIN7 SETD2 SGCD SGCE SGCZ SH3BP4 SHANK2 SIN3A SLC10A7 SLC22A5 SLC25A17 SLC25A27 SLC26A7 SLC35E3 SLC38A12 SLC43A2 SLC45A3 SLC9A9 SLIT3 SLX9 SMAD4 SNAP47 SNRPN SNW1 SORBS2 SOX5 SPAG16 SPAG17 SPANXN3 SPIDR SPIN3 SRPK1 SRRM2 SRRM3 SRSF11 SSH1 ST3GAL5 STK32A STK32B SULF1 SUSD5 SV2C SVEP1 SVIL SYCP1 SYN2 SYN3 SYNE1 SYNJ2 SYNPR TACC1 TACR1 TAFA2 TAP2 TATDN2 TBL1X TBL2 TBX15 TBX19 TCF12 TCF7L2 TENM1 TENM2 TENM4 TGFBR1 TIMM23B TKFC TLR5 TMC1 TMEM132D TMEM170B TMEM178B TMEM196 TMEM215 TMEM230 TMEM245 TMEM51 TMTC2 TNFSF13B TNFSF8 TP53BP1 TRABD2B TRAPPC8 TRIM37 TRIP12 TRMT9B TRPM2 TRPM3 TRPM6 TRPM7 TSBP1 TSGA13 TSNARE1 TTBK1 TTLL8 TUBG2 UBAP1 UBE2D4 ULK4 UNC13C VEPH1 VPS25 VPS39 VSIG10L2 VSTM1 VWA8 WIF1 WNT9A WWC2 XIRP2 XRCC5 ZBTB41 ZFHX3 ZFP64 ZFPM2 ZMYM5 ZNF132 ZNF185 ZNF366 ZNF506 ZNF600 ZNF667 ZNF670 ZNF808 ZRANB3
Column: 41380_2026_3665_MOESM4_ESM.xlsx-Table_S4-SYMBOL

Genes (34): ABCA12 ATG2B CEP112 CPM DDR1 DPYD EME2 FAM13A FASN IER5 IL27RA KCNJ3 LPIN3 MARK4 MCTP1 MYCT1 PHKA2 POP1 RAP1GAP2 RGS13 RNF213 RREB1 RRP7A SLC25A27 SLC7A13 SPEG SPHK2 STARD9 SYNJ2 TBL1X TMEM131 TTN VPS35 ZSWIM8
Column: 41380_2026_3665_MOESM4_ESM.xlsx-Table_S5-Gene_symbol; 41380_2026_3665_MOESM4_ESM.xlsx-Table_S6-Gene_symbol

Genes (35): ABCA12 APOLTP ATG2B CEP112 CPM DDR1 DPYD EME2 FAM13A FASN IER5 IL27RA KCNJ3 LPIN3 MARK4 MCTP1 MYCT1 PHKA2 POP1 RAP1GAP2 RGS13 RNF213 RREB1 RRP7A SLC25A27 SLC7A13 SPEG SPHK2 STARD9 SYNJ2 TBL1X TMEM131 TTN VPS35 ZSWIM8
Column: 41380_2026_3665_MOESM4_ESM.xlsx-Table_S6-Feature

Genes (90): AAR2 ACACA ACTBL2 ADCY8 AGRN AHR ALPK3 ANK3 ANKRD27 ARHGAP8 BSN CACNA1A CASKIN2 CASZ1 CDH20 CEP120 CNTRL COL23A1 COL6A3 CRB1 CSNK2A3 DIS3L DNAH14 DNAH9 DNAJC13 ECM2 EXD3 FAN1 FAT2 FBN2 FMO4 FRAS1 GBP4 GCFC2 GPAA1 HAS1 HAUS8 HLA-B HLTF HTR1A HYCC1 INSRR JMJD7 KDM2B KDM6A KIF13A LILRA1 MALRD1 MASP1 MAZ MUC12 MUC4 MUC5B MYH1 MYH11 MYH8 MYLK OPN3 OTOG PCSK4 PKP3 PLEKHA7 PROSER1 PRR5-ARHGAP8 PSD3 PUS7L QRICH2 RASGRP3 RBM19 RGS20 SACS SLC26A1 SLC52A1 SLC67A1 SLC6A18 SLC7A4 SPEG SPTBN5 SYNE1 SYNE2 TENM4 TMC6 TRIM41 TRPM4 TSPEAR TTN UNC80 ZFHX3 ZFPM1 ZFYVE26
Column: 41380_2026_3665_MOESM4_ESM.xlsx-Table_S8-Gene

Genes (45): ACTRT1 ADARB1 AMER1 ATP7B ATXN7L1 CCDC22 CNGA2 DGKK DOCK4 EARS2 EPOR ERN2 FAM9A GIGYF2 GPR50 GPRC6A GUCY2F HLA-B HLA-DRB5 HRCT1 HS6ST2 IGSF1 KIR2DL1 L1CAM LANCL3 LNPEP MAGEC1 MAGEE1 MUC16 NHS OGFR PCDH19 PLEKHH1 PLIN4 PPP6R1 PSG4 PWWP3B RHBDF1 RHOXF2B RIPOR2 RNF128 RTBDN SOWAHD SYNE1 VCX2
Column: 41380_2026_3665_MOESM4_ESM.xlsx-Table_S9-Gene

Paper: PMC13569430
